Paper: PMC12848774
Source: Rummagene, which extracts columns of genes from supplementary tables. Genes are given as human symbols even where the study used another organism, and not in the table's order.

Column: PRO-35-e70451-s001.pdf-1-Potein
Genes (11): LCN8, OBP2B, LCN2, LCN9, LCN10, AMBP, LCN6, OBP2A, LCN15, LCN1, LCN12

Column: PRO-35-e70451-s001.pdf-2-C8G
Genes (8): OR2T5, ORM1, OR2T6, RBP4, ORM2, PTGDS, PAEP, OR5B21

Column: PRO-35-e70451-s001.pdf-4-Protein
Genes (17): OBP2B, LCN10, LCN8, LCN6, PTGDS, LCN15, LCN12, ORM2, C8G, AMBP, ORM1, LCN1, PAEP, RBP4, LCN9, OBP2A, LCN2

Column: PRO-35-e70451-s001.pdf-5-ApoD
Genes (5): OR2T6, OR51E1, OR2T5, OR5B21, OR51E2
